Paper: PMC10939390
Gene lists read by software from the paper's tables and supplementary files (Rummagene). Names were converted to human gene symbols, whatever the organism studied; row order is not kept.

Column: baad093.nxml-Table_6-Pattern; baad093.nxml-Table_7-Pattern
Genes (6): RP2, IMPDH1, PDCD2, RP9, RP1, RHO
